Source: Rummagene, which extracts columns of genes from supplementary tables. Genes are given as human symbols even where the study used another organism, and not in the table's order.

Genes (25): IL10 TSLP EPO IL13 IL9 CTF1 IL26 IL27 IL15 IL23A IL11 PRL OSM TPO IL31 IL2 CNTF IL7 LIF IL5 LEP IL4 IL3 IL6 IL22
Column: 41392_2024_Article_1934.nxml-Table_1-Cytokines

Paper: PMC11339341
